Paper: PMC10768046
Source: Rummagene, which extracts columns of genes from supplementary tables. Genes are given as human symbols even where the study used another organism, and not in the table's order.

Column: Table4.XLS-ACL_miR_target_genes-Unnamed_5
Caption: Click here for additional data file
Genes (363): ACE2 ACKR4 ACTG1 ACVR1 ADAMTS2 ADAMTS20 ADAMTS9 ADCY3 ADIPOR1 ADIPOR2 ADORA1 ADRA1A ADRB2 AGGF1 AGTR1 ALDH1A3 ALDH2 ALG8 ANPEP AOC3 AP3S1 AP3S2 APBB1 APP AQP3 ARF5 ARF6 ARG2 ASZ1 ATP5IF1 ATP7A B2M B4GALNT1 BAZ1B BBC3 BCL2 BGN BMI1 BMP1 CA9 CAPN2 CASP8 CBX2 CCL13 CCN1 CCND2 CCNI CD9 CD99 CDH11 CDKN1A CEBPA CERS5 CHAT CHL1 CHMP1A CHRDL2 CIITA CLIC4 CNIH1 CNMD CNR1 COL10A1 COL6A3 COLEC12 CPQ CPT1A CPT2 CSF1 CSRP1 CSRP2 CTSD CTSK CUL3 CXCL10 CXCL11 CXCL12 CXCL16 CXCL6 CXCL8 CYP19A1 CYP24A1 CYP27B1 CYP4A11 CYP4F2 CYSLTR2 DAZL DCLRE1C DCN DDR1 DES DKK3 DMD DNASE1L3 DUSP1 DUSP6 DYM EDN1 EEF1A1 EFNB1 EFNB2 EFNB3 ELN ENTPD1 ENTPD2 ETS1 EVX1 F2R F2RL1 F2RL2 F2RL3 F3 F7 F9 FASLG FGF1 FGF5 FGF7 FLI1 FLT3LG FMOD FMR1 FOS FOSL1 FOSL2 FOXP3 FPR2 FRMD6 FSHR FST FZD8 GAS1 GATA6 GHR GIMAP6 GJA1 GJA5 GLP1R GLP2R GLRX GRB2 GREM1 GREM2 GUCY1A1 GUCY1B1 HAS3 HIF1A HMCN1 HRAS HRH4 HS6ST1 HSD11B1 HSF1 HSPG2 HTR2C HYAL1 ID2 IDE IFNAR1 IGF1R IGF2 IGFBP3 IGFBP4 IGFBP5 IGFBP6 IL10 IL11 IL13RA1 IL16 IL1A IL1B IL2 IL24 IL33 IL4R IL6 IL6ST IL7 IRF1 ITGA9 ITGAV ITGB1 ITGB3 ITGB8 JAZF1 KCNA4 KCNJ2 KITLG KLF2 KLF4 KMT2A KRAS KREMEN1 LCK LDLR LGALS3 LGALS3BP LIF LRIG1 LRRC17 LTBP4 M6PR MAP1LC3A MAP7 MAX MC2R MDM4 MEFV MFAP2 MMP16 MMP19 MMP8 MNT MOK MRC1 MSI1 MSTN MSX1 MYD88 MYH1 NAGLU NDUFS7 NDUFV1 NECTIN1 NFE2L3 NFIA NFIB NGFR NKX2-3 NMBR NOS1 NPPC NR3C2 NR4A2 NRAP NRF1 NRP1 NTN1 NTRK3 NTSR1 NUDT11 OGN OSM OXER1 P2RX7 P4HA2 P4HA3 PANX1 PAPPA PARP2 PAX2 PAX7 PDE7A PDGFC PENK PGF PHB1 PIK3CB PIK3R3 PIM1 PLA1A PLAT POU5F1 PPARD PRDM16 PROCR PSEN1 PTAFR PTGER2 PTGER4 PTGES PTGS1 PTHLH PTPRA RAD51 RAMP1 RAMP2 RARB RARG RASGRF1 RBP1 REV3L RND1 ROBO1 RORA RPL37 RPL41 RPS29 RXRA S100A8 SDCBP SEPTIN6 SFRP1 SGMS1 SGMS2 SHH SHOX SIRT6 SLC46A1 SLC4A2 SLC9A1 SMAD1 SMARCAD1 SMG1 SNAI1 SNTB2 SOCS1 SOCS2 SPARC SPN SREBF2 SSX1 SSX3 SSX5 SSX7 STARD3NL STAT1 STK4 SYNE1 SYVN1 TAS1R3 TBX1 TCF7 TFEB TFPI TFRC TGFB2 TGFBR1 TGFBR2 TGFBR3 THBS1 THY1 TIMP2 TIMP3 TNC TNF TNFAIP3 TNFAIP6 TNFRSF1A TNFRSF1B TNFSF10 TNFSF11 TNFSF15 TOB1 TP53 TPT1 TRIM24 TRPV2 TSLP TXN UCP2 VAMP2 VASH1 VCAM1 VDR VEGFA VIM VLDLR WIF1 WNT3A WNT4 XYLT1 ZBTB16
